Paper: PMC9122932 (part 10 of 23)
Gene lists read by software from the paper's tables and supplementary files (Rummagene). Names were converted to human gene symbols, whatever the organism studied; row order is not kept.

Column: 41598_2022_12610_MOESM2_ESM.xlsx-Supplementary_Table_S9-Unnamed_689
Caption: of patients in the BKT cohort are shown in Table 1 and Supplementary Table **S1**  Supplementary Tables
Genes (8): MAD1L1, PRKAB1, ID1, CCL14, ABRAXAS1, BRINP2, GMNN, KCNH1

Column: 41598_2022_12610_MOESM2_ESM.xlsx-Supplementary_Table_S9-Unnamed_690
Caption: of patients in the BKT cohort are shown in Table 1 and Supplementary Table **S1**  Supplementary Tables
Genes (8): BRIP1, ID2, RPS27L, PRKAB2, SLF1, CCL19, PTPN11, KCNK2

Column: 41598_2022_12610_MOESM2_ESM.xlsx-Supplementary_Table_S9-Unnamed_691
Caption: of patients in the BKT cohort are shown in Table 1 and Supplementary Table **S1**  Supplementary Tables
Genes (8): BAX, CCL24, IHO1, SRPX, PCM1, USP17L2, PRKACA, SLC25A33

Column: 41598_2022_12610_MOESM2_ESM.xlsx-Supplementary_Table_S9-Unnamed_692
Caption: of patients in the BKT cohort are shown in Table 1 and Supplementary Table **S1**  Supplementary Tables
Genes (7): ID3, CTDSP1, CXCL5, PRPF40A, MLXIPL, ING5, DYRK3

Column: 41598_2022_12610_MOESM2_ESM.xlsx-Supplementary_Table_S9-Unnamed_693
Caption: of patients in the BKT cohort are shown in Table 1 and Supplementary Table **S1**  Supplementary Tables
Genes (8): PRKACB, SH3GLB1, RHOU, RAB11FIP4, XCL1, TMPRSS11A, NCK2, KDR

Column: 41598_2022_12610_MOESM2_ESM.xlsx-Supplementary_Table_S9-Unnamed_694
Caption: of patients in the BKT cohort are shown in Table 1 and Supplementary Table **S1**  Supplementary Tables
Genes (8): PCNA, PKIA, KISS1, LZTS2, BBS4, ID4, CX3CL1, BRSK1

Column: 41598_2022_12610_MOESM2_ESM.xlsx-Supplementary_Table_S9-Unnamed_695
Caption: of patients in the BKT cohort are shown in Table 1 and Supplementary Table **S1**  Supplementary Tables
Genes (8): KLF11, PRKAG1, TRAPPC12, BCAT1, CUL4B, KIT, DCDC1, SDCBP

Column: 41598_2022_12610_MOESM2_ESM.xlsx-Supplementary_Table_S9-Unnamed_696
Caption: of patients in the BKT cohort are shown in Table 1 and Supplementary Table **S1**  Supplementary Tables
Genes (8): SLF2, CXCL12, CUL4A, KDM2B, NANOS3, ARG1, RAD9A, SBDS

Column: 41598_2022_12610_MOESM2_ESM.xlsx-Supplementary_Table_S9-Unnamed_697
Caption: of patients in the BKT cohort are shown in Table 1 and Supplementary Table **S1**  Supplementary Tables
Genes (8): ZNF335, CUL3, ARG2, DYNC1LI1, ZNF503, RAD17, CDKL4, CEP72

Column: 41598_2022_12610_MOESM2_ESM.xlsx-Supplementary_Table_S9-Unnamed_698
Caption: of patients in the BKT cohort are shown in Table 1 and Supplementary Table **S1**  Supplementary Tables
Genes (8): HAVCR2, CHP2, MCIDAS, KRAS, CUL1, ING4, RAD21, INTS13

Column: 41598_2022_12610_MOESM2_ESM.xlsx-Supplementary_Table_S9-Unnamed_699
Caption: of patients in the BKT cohort are shown in Table 1 and Supplementary Table **S1**  Supplementary Tables
Genes (8): KRT4, INSM2, DMRTA2, RAD51, PARP10, MRNIP, IFNG, PRKAR1A

Column: 41598_2022_12610_MOESM2_ESM.xlsx-Supplementary_Table_S9-Unnamed_700
Caption: of patients in the BKT cohort are shown in Table 1 and Supplementary Table **S1**  Supplementary Tables
Genes (8): RAD51C, FYRD1, PCNT, SEPTIN14, PPP1R9B, KRT6A, CRLF2, CHFR

Column: 41598_2022_12610_MOESM2_ESM.xlsx-Supplementary_Table_S9-Unnamed_701
Caption: of patients in the BKT cohort are shown in Table 1 and Supplementary Table **S1**  Supplementary Tables
Genes (8): STRA8, RHOA, NOD2, TUBE1, PSRC1, CDK5RAP2, RAD51B, ATOH8

Column: 41598_2022_12610_MOESM2_ESM.xlsx-Supplementary_Table_S9-Unnamed_702
Caption: of patients in the BKT cohort are shown in Table 1 and Supplementary Table **S1**  Supplementary Tables
Genes (8): IFNW1, RAN, NANOGP8, PDF, CHMP1A, RAE1, PPM1D, PRKAR2B

Column: 41598_2022_12610_MOESM2_ESM.xlsx-Supplementary_Table_S9-Unnamed_703
Caption: of patients in the BKT cohort are shown in Table 1 and Supplementary Table **S1**  Supplementary Tables
Genes (8): PRR11, NIN, RERG, OFD1, RANBP1, INCA1, TUBB8, LHX5

Column: 41598_2022_12610_MOESM2_ESM.xlsx-Supplementary_Table_S9-Unnamed_704
Caption: of patients in the BKT cohort are shown in Table 1 and Supplementary Table **S1**  Supplementary Tables
Genes (8): TMIGD1, SFRP1, NUSAP1, IFITM1, KLHL22, TUBB2B, RASA1, PRKCA

Column: 41598_2022_12610_MOESM2_ESM.xlsx-Supplementary_Table_S9-Unnamed_705
Caption: of patients in the BKT cohort are shown in Table 1 and Supplementary Table **S1**  Supplementary Tables
Genes (8): TFDP3, ZFYVE19, IGF1, RIOK2, HES5, RB1, SCIN, SFRP2

Column: 41598_2022_12610_MOESM2_ESM.xlsx-Supplementary_Table_S9-Unnamed_706
Caption: of patients in the BKT cohort are shown in Table 1 and Supplementary Table **S1**  Supplementary Tables
Genes (8): LSM10, TRNP1, IGF2, TXLNG, RBBP8, SCX, CDK10, RXFP3

Column: 41598_2022_12610_MOESM2_ESM.xlsx-Supplementary_Table_S9-Unnamed_707
Caption: of patients in the BKT cohort are shown in Table 1 and Supplementary Table **S1**  Supplementary Tables
Genes (8): DACT1, PCID2, SKA2, PKP4, RBL1, SRSF6, CAV1, NUPR2

Column: 41598_2022_12610_MOESM2_ESM.xlsx-Supplementary_Table_S9-Unnamed_708
Caption: of patients in the BKT cohort are shown in Table 1 and Supplementary Table **S1**  Supplementary Tables
Genes (8): GEN1, FEZF1, PRKCE, RASSF10, FZR1, CASK, RBL2, CCNB3

Column: 41598_2022_12610_MOESM2_ESM.xlsx-Supplementary_Table_S9-Unnamed_709
Caption: of patients in the BKT cohort are shown in Table 1 and Supplementary Table **S1**  Supplementary Tables
Genes (8): TAOK3, PRAMEF33, PRKRA, SENP2, CNOT12, PRAMEF12, CPAP, NUP43

Column: 41598_2022_12610_MOESM2_ESM.xlsx-Supplementary_Table_S9-Unnamed_710
Caption: of patients in the BKT cohort are shown in Table 1 and Supplementary Table **S1**  Supplementary Tables
Genes (8): PRAMEF19, CAV2, CEP295, RHOG, APP, PKN2, CRLF3, CCND1

Column: 41598_2022_12610_MOESM2_ESM.xlsx-Supplementary_Table_S9-Unnamed_711
Caption: of patients in the BKT cohort are shown in Table 1 and Supplementary Table **S1**  Supplementary Tables
Genes (8): BCL2, IK, PDE3A, PLPP1, PRAMEF20, CDC14B, HDAC8, PRAMEF8

Column: 41598_2022_12610_MOESM2_ESM.xlsx-Supplementary_Table_S9-Unnamed_712
Caption: of patients in the BKT cohort are shown in Table 1 and Supplementary Table **S1**  Supplementary Tables
Genes (8): CLEC7A, KMT2E, RDX, PRAMEF17, CBFA2T3, IL1A, CDC14A, PPME1

Column: 41598_2022_12610_MOESM2_ESM.xlsx-Supplementary_Table_S9-Unnamed_713
Caption: of patients in the BKT cohort are shown in Table 1 and Supplementary Table **S1**  Supplementary Tables
Genes (8): CDK10, IL1B, BCL2L1, PRKAG2, BNC1, PRKDC, RUNX3, LAMA5

Column: 41598_2022_12610_MOESM2_ESM.xlsx-Supplementary_Table_S9-Unnamed_714
Caption: of patients in the BKT cohort are shown in Table 1 and Supplementary Table **S1**  Supplementary Tables
Genes (8): RCC2, RFPL1, LAMB1, CXCL8, SHC1, PDE5A, CAV2, SNX9

Column: 41598_2022_12610_MOESM2_ESM.xlsx-Supplementary_Table_S9-Unnamed_715
Caption: of patients in the BKT cohort are shown in Table 1 and Supplementary Table **S1**  Supplementary Tables
Genes (8): CDK13, LAMC1, LIN37, IL10, SHH, BCL6, BECN1, ANAPC5

Column: 41598_2022_12610_MOESM2_ESM.xlsx-Supplementary_Table_S9-Unnamed_716
Caption: of patients in the BKT cohort are shown in Table 1 and Supplementary Table **S1**  Supplementary Tables
Genes (8): KLHL9, IL12A, ANAPC7, SHMT2, LAMC2, RNF2, SSNA1, RIPK1

Column: 41598_2022_12610_MOESM2_ESM.xlsx-Supplementary_Table_S9-Unnamed_717
Caption: of patients in the BKT cohort are shown in Table 1 and Supplementary Table **S1**  Supplementary Tables
Genes (8): SHOX2, IL12B, RINT1, DYNLL1, NSFL1C, CD164, YTHDF2, LCK

Column: 41598_2022_12610_MOESM2_ESM.xlsx-Supplementary_Table_S9-Unnamed_718
Caption: of patients in the BKT cohort are shown in Table 1 and Supplementary Table **S1**  Supplementary Tables
Genes (8): MIIP, TNFRSF14, MAP2K1, LCMT1, TNKS, TNS3, LEP, ILK

Column: 41598_2022_12610_MOESM2_ESM.xlsx-Supplementary_Table_S9-Unnamed_719
Caption: of patients in the BKT cohort are shown in Table 1 and Supplementary Table **S1**  Supplementary Tables
Genes (8): GAREM1, ROCK1, MAP2K6, INCENP, TRIAP1, LGALS3, TRIM24, BECN1

Column: 41598_2022_12610_MOESM2_ESM.xlsx-Supplementary_Table_S9-Unnamed_720
Caption: of patients in the BKT cohort are shown in Table 1 and Supplementary Table **S1**  Supplementary Tables
Genes (8): BMI1, KAT2B, ING1, TEX14, LGALS9, RPA1, RTF2, CDC23

Column: 41598_2022_12610_MOESM2_ESM.xlsx-Supplementary_Table_S9-Unnamed_721
Caption: of patients in the BKT cohort are shown in Table 1 and Supplementary Table **S1**  Supplementary Tables
Genes (8): ING2, MARCHF7, ALDH1A2, EED, RPA2, LHX1, CHMP5, PRNP

Column: 41598_2022_12610_MOESM2_ESM.xlsx-Supplementary_Table_S9-Unnamed_722
Caption: of patients in the BKT cohort are shown in Table 1 and Supplementary Table **S1**  Supplementary Tables
Genes (8): GTSE1, APLN, INHA, RPA3, SUSD2, RIPK1, LIF, ST8SIA1

Column: 41598_2022_12610_MOESM2_ESM.xlsx-Supplementary_Table_S9-Unnamed_723
Caption: of patients in the BKT cohort are shown in Table 1 and Supplementary Table **S1**  Supplementary Tables
Genes (8): DTL, PER2, RPL24, MEPCE, CRADD, INHBA, LIFR, RASAL3

Column: 41598_2022_12610_MOESM2_ESM.xlsx-Supplementary_Table_S9-Unnamed_724
Caption: of patients in the BKT cohort are shown in Table 1 and Supplementary Table **S1**  Supplementary Tables
Genes (8): SIX1, RAB11A, ANAPC11, RPL26, PROX1, KRIT1, LIG4, INS

Column: 41598_2022_12610_MOESM2_ESM.xlsx-Supplementary_Table_S9-Unnamed_725
Caption: of patients in the BKT cohort are shown in Table 1 and Supplementary Table **S1**  Supplementary Tables
Genes (8): INSM1, METTL3, RPS6, SHC4, SIRT7, CCNK, BMP2, PHOX2B

Column: 41598_2022_12610_MOESM2_ESM.xlsx-Supplementary_Table_S9-Unnamed_726
Caption: of patients in the BKT cohort are shown in Table 1 and Supplementary Table **S1**  Supplementary Tables
Genes (8): PDGFB, RPS6KB1, LGMN, INSR, KAT2B, LMNA, SKP2, SKAP2

Column: 41598_2022_12610_MOESM2_ESM.xlsx-Supplementary_Table_S9-Unnamed_727
Caption: of patients in the BKT cohort are shown in Table 1 and Supplementary Table **S1**  Supplementary Tables
Genes (8): RRM1, RPRM, SLAMF1, PDGFRB, LMO1, IRF1, DNAJA3, CDK5R1

Column: 41598_2022_12610_MOESM2_ESM.xlsx-Supplementary_Table_S9-Unnamed_728
Caption: of patients in the BKT cohort are shown in Table 1 and Supplementary Table **S1**  Supplementary Tables
Genes (8): PRAMEF4, RRM2, CDC16, ASAH2, MARCKSL1, IRF6, RGN, CHMP3

Column: 41598_2022_12610_MOESM2_ESM.xlsx-Supplementary_Table_S9-Unnamed_729
Caption: of patients in the BKT cohort are shown in Table 1 and Supplementary Table **S1**  Supplementary Tables
Genes (8): ITGB1, BCCIP, LRP2, CAB39, NAE1, RTKN, PDCD5, PRAMEF1

Column: 41598_2022_12610_MOESM2_ESM.xlsx-Supplementary_Table_S9-Unnamed_730
Caption: of patients in the BKT cohort are shown in Table 1 and Supplementary Table **S1**  Supplementary Tables
Genes (8): HGS, LRP6, CLIP1, UIMC1, JUN, PSMA1, PRAMEF2, CCNB1

Column: 41598_2022_12610_MOESM2_ESM.xlsx-Supplementary_Table_S9-Unnamed_731
Caption: of patients in the BKT cohort are shown in Table 1 and Supplementary Table **S1**  Supplementary Tables
Genes (8): BMP4, PHOX2B, LRP5, PSMA2, RTEL1, NEURL1, CCL2, JUNB

Column: 41598_2022_12610_MOESM2_ESM.xlsx-Supplementary_Table_S9-Unnamed_732
Caption: of patients in the BKT cohort are shown in Table 1 and Supplementary Table **S1**  Supplementary Tables
Genes (8): BID, MARVELD3, JUND, CCND2, LTA, BMP5, MAP3K20, PSMA3

Column: 41598_2022_12610_MOESM2_ESM.xlsx-Supplementary_Table_S9-Unnamed_733
Caption: of patients in the BKT cohort are shown in Table 1 and Supplementary Table **S1**  Supplementary Tables
Genes (8): ARNT, CDK14, BTRC, SDCBP, PSMA4, PRAMEF22, KCNA5, DLG5

Column: 41598_2022_12610_MOESM2_ESM.xlsx-Supplementary_Table_S9-Unnamed_734
Caption: of patients in the BKT cohort are shown in Table 1 and Supplementary Table **S1**  Supplementary Tables
Genes (8): ARF1, CLSPN, PSMA5, ABCB1, PRAMEF15, NOG, LTBP3, CCND3

Column: 41598_2022_12610_MOESM2_ESM.xlsx-Supplementary_Table_S9-Unnamed_735
Caption: of patients in the BKT cohort are shown in Table 1 and Supplementary Table **S1**  Supplementary Tables
Genes (8): PSMA6, SMOC2, BMP6, LTF, PIK3C3, TOPAZ1, CCNE1, AIMP1

Column: 41598_2022_12610_MOESM2_ESM.xlsx-Supplementary_Table_S9-Unnamed_736
Caption: of patients in the BKT cohort are shown in Table 1 and Supplementary Table **S1**  Supplementary Tables
Genes (8): PIN1, LTK, ITGB1BP1, BMPR1A, BLM, USP17L2, CCNF, PSMA7

Column: 41598_2022_12610_MOESM2_ESM.xlsx-Supplementary_Table_S9-Unnamed_737
Caption: of patients in the BKT cohort are shown in Table 1 and Supplementary Table **S1**  Supplementary Tables
Genes (8): BMPR2, PSMB1, PKD1, CENPS, KLHL13, LYN, CD9, CENPK

Column: 41598_2022_12610_MOESM2_ESM.xlsx-Supplementary_Table_S9-Unnamed_738
Caption: of patients in the BKT cohort are shown in Table 1 and Supplementary Table **S1**  Supplementary Tables
Genes (7): ADGRG1, NCAPG, KIF2A, TM4SF5, DDRGK1, SAXO6, PKD2

Column: 41598_2022_12610_MOESM2_ESM.xlsx-Supplementary_Table_S9-Unnamed_739
Caption: of patients in the BKT cohort are shown in Table 1 and Supplementary Table **S1**  Supplementary Tables
Genes (7): SMARCD3, SETMAR, KLF4, TCIM, PKHD1, ARF6, TICRR

Column: 41598_2022_12610_MOESM2_ESM.xlsx-Supplementary_Table_S9-Unnamed_740
Caption: of patients in the BKT cohort are shown in Table 1 and Supplementary Table **S1**  Supplementary Tables
Genes (7): PSMB2, SMO, KNSTRN, KIF11, AZI2, PLAGL1, CER1

Column: 41598_2022_12610_MOESM2_ESM.xlsx-Supplementary_Table_S9-Unnamed_741
Caption: of patients in the BKT cohort are shown in Table 1 and Supplementary Table **S1**  Supplementary Tables
Genes (6): MYOCD, PSMB3, PRC1, PLK1, KIFC1, CCNI2

Column: 41598_2022_12610_MOESM2_ESM.xlsx-Supplementary_Table_S9-Unnamed_742
Caption: of patients in the BKT cohort are shown in Table 1 and Supplementary Table **S1**  Supplementary Tables
Genes (7): NHERF1, PKMYT1, PSMB4, ANAPC1, KIF25, SOX4, PLRG1

Column: 41598_2022_12610_MOESM2_ESM.xlsx-Supplementary_Table_S9-Unnamed_743
Caption: of patients in the BKT cohort are shown in Table 1 and Supplementary Table **S1**  Supplementary Tables
Genes (7): PSMB5, ADIPOQ, KIF22, CEP85, TMEM67, SOX9, PRKAG3

Column: 41598_2022_12610_MOESM2_ESM.xlsx-Supplementary_Table_S9-Unnamed_744
Caption: of patients in the BKT cohort are shown in Table 1 and Supplementary Table **S1**  Supplementary Tables
Genes (7): CNOT9, SOX10, YTHDC2, PSMB6, ATP5IF1, PML, KPNB1

Column: 41598_2022_12610_MOESM2_ESM.xlsx-Supplementary_Table_S9-Unnamed_745
Caption: of patients in the BKT cohort are shown in Table 1 and Supplementary Table **S1**  Supplementary Tables
Genes (7): SOX11, IPO5, PSMB7, SMC3, POLE3, ACVRL1, DCLRE1B

Column: 41598_2022_12610_MOESM2_ESM.xlsx-Supplementary_Table_S9-Unnamed_746
Caption: of patients in the BKT cohort are shown in Table 1 and Supplementary Table **S1**  Supplementary Tables
Genes (7): ZNF830, SOX15, RHOA, NABP1, CD80, SEPTIN5, PSMB8

Column: 41598_2022_12610_MOESM2_ESM.xlsx-Supplementary_Table_S9-Unnamed_747
Caption: of patients in the BKT cohort are shown in Table 1 and Supplementary Table **S1**  Supplementary Tables
Genes (7): CD86, CENPW, STIL, SP1, SEPTIN4, PRDM9, SLFN11

Column: 41598_2022_12610_MOESM2_ESM.xlsx-Supplementary_Table_S9-Unnamed_748
Caption: of patients in the BKT cohort are shown in Table 1 and Supplementary Table **S1**  Supplementary Tables
Genes (7): SPTA1, KRT18, TP53INP1, SKP1, PSMB9, POLA1, ZW10

Column: 41598_2022_12610_MOESM2_ESM.xlsx-Supplementary_Table_S9-Unnamed_749
Caption: of patients in the BKT cohort are shown in Table 1 and Supplementary Table **S1**  Supplementary Tables
Genes (7): PRDM11, BUB3, SKP2, GPR15LG, TNFRSF8, SRPK2, POLD1

Column: 41598_2022_12610_MOESM2_ESM.xlsx-Supplementary_Table_S9-Unnamed_750
Caption: of patients in the BKT cohort are shown in Table 1 and Supplementary Table **S1**  Supplementary Tables
Genes (7): SSR1, PSMG2, SPDYC, AURKB, CD33, INTS3, POLD2

Column: 41598_2022_12610_MOESM2_ESM.xlsx-Supplementary_Table_S9-Unnamed_751
Caption: of patients in the BKT cohort are shown in Table 1 and Supplementary Table **S1**  Supplementary Tables
Genes (7): STAT1, PTTG1, KMT5A, BMP4, POLE, MAGED1, PSMB10

Column: 41598_2022_12610_MOESM2_ESM.xlsx-Supplementary_Table_S9-Unnamed_752
Caption: of patients in the BKT cohort are shown in Table 1 and Supplementary Table **S1**  Supplementary Tables
Genes (7): STAT3, CHMP4C, BMP7, PSMC1, ADAMTS1, RHOB, POLE2

Column: 41598_2022_12610_MOESM2_ESM.xlsx-Supplementary_Table_S9-Unnamed_753
Caption: of patients in the BKT cohort are shown in Table 1 and Supplementary Table **S1**  Supplementary Tables
Genes (7): STK33, STAT5A, WNT4, PSMC2, EEF1E1, NANOGP8, KLF4

Column: 41598_2022_12610_MOESM2_ESM.xlsx-Supplementary_Table_S9-Unnamed_754
Caption: of patients in the BKT cohort are shown in Table 1 and Supplementary Table **S1**  Supplementary Tables
Genes (6): STAT5B, TRIP13, CCNL1, PTGES, INCA1, SMARCD3

Column: 41598_2022_12610_MOESM2_ESM.xlsx-Supplementary_Table_S9-Unnamed_755
Caption: of patients in the BKT cohort are shown in Table 1 and Supplementary Table **S1**  Supplementary Tables
Genes (7): STX3, PSMC3, TP53I11, HAUS8, TRNP1, SON, ANLN

Column: 41598_2022_12610_MOESM2_ESM.xlsx-Supplementary_Table_S9-Unnamed_756
Caption: of patients in the BKT cohort are shown in Table 1 and Supplementary Table **S1**  Supplementary Tables
Genes (7): PHF14, CNOT8, PDXP, STX4, MOV10L1, RHOC, SOX4

Column: 41598_2022_12610_MOESM2_ESM.xlsx-Supplementary_Table_S9-Unnamed_757
Caption: of patients in the BKT cohort are shown in Table 1 and Supplementary Table **S1**  Supplementary Tables
Genes (7): BST1, RAPGEF2, FBXW5, SPAST, NUPR2, TAOK2, PSMC4

Column: 41598_2022_12610_MOESM2_ESM.xlsx-Supplementary_Table_S9-Unnamed_758
Caption: of patients in the BKT cohort are shown in Table 1 and Supplementary Table **S1**  Supplementary Tables
Genes (7): ST18, SPTBN1, DDX4, PSMC5, BST2, LAMTOR4, RPL23

Column: 41598_2022_12610_MOESM2_ESM.xlsx-Supplementary_Table_S9-Unnamed_759
Caption: of patients in the BKT cohort are shown in Table 1 and Supplementary Table **S1**  Supplementary Tables
Genes (7): PSMC6, POU4F1, NUGGC, BTC, KIF3B, BRCA1, HDAC4

Column: 41598_2022_12610_MOESM2_ESM.xlsx-Supplementary_Table_S9-Unnamed_760
Caption: of patients in the BKT cohort are shown in Table 1 and Supplementary Table **S1**  Supplementary Tables
Genes (7): ATRX, STMN1, CD28, MTSS1, BRCA2, SYK, PCBP4

Column: 41598_2022_12610_MOESM2_ESM.xlsx-Supplementary_Table_S9-Unnamed_761
Caption: of patients in the BKT cohort are shown in Table 1 and Supplementary Table **S1**  Supplementary Tables
Genes (7): INO80, LEP, TBXT, ROCK2, ZFP36L1, PSMD1, MAGI2

Column: 41598_2022_12610_MOESM2_ESM.xlsx-Supplementary_Table_S9-Unnamed_762
Caption: of patients in the BKT cohort are shown in Table 1 and Supplementary Table **S1**  Supplementary Tables
Genes (7): STAT5B, LFNG, CDC6, CCNJ, PSMD2, PSMF1, TAC1

Column: 41598_2022_12610_MOESM2_ESM.xlsx-Supplementary_Table_S9-Unnamed_763
Caption: of patients in the BKT cohort are shown in Table 1 and Supplementary Table **S1**  Supplementary Tables
Genes (7): KIF23, PAF1, ZFP36L2, PSMD3, ADAM17, RNF10, LIF

Column: 41598_2022_12610_MOESM2_ESM.xlsx-Supplementary_Table_S9-Unnamed_764
Caption: of patients in the BKT cohort are shown in Table 1 and Supplementary Table **S1**  Supplementary Tables
Genes (7): PSMD4, MFN2, NEK4, KLF5, LIG1, MAP10, ADAMTS1

Column: 41598_2022_12610_MOESM2_ESM.xlsx-Supplementary_Table_S9-Unnamed_765
Caption: of patients in the BKT cohort are shown in Table 1 and Supplementary Table **S1**  Supplementary Tables
Genes (7): AURKA, PSMD5, MED1, TBX1, LIG3, DLEC1, VPS4B

Column: 41598_2022_12610_MOESM2_ESM.xlsx-Supplementary_Table_S9-Unnamed_766
Caption: of patients in the BKT cohort are shown in Table 1 and Supplementary Table **S1**  Supplementary Tables
Genes (7): MACROH2A1, PSMD7, TBX2, LIG4, FGFBP1, AURKC, PPAT

Column: 41598_2022_12610_MOESM2_ESM.xlsx-Supplementary_Table_S9-Unnamed_767
Caption: of patients in the BKT cohort are shown in Table 1 and Supplementary Table **S1**  Supplementary Tables
Genes (6): CHMP1B, TBX5, CEP41, BTG4, LLGL2, BTC

Column: 41598_2022_12610_MOESM2_ESM.xlsx-Supplementary_Table_S9-Unnamed_768
Caption: of patients in the BKT cohort are shown in Table 1 and Supplementary Table **S1**  Supplementary Tables
Genes (6): LLGL1, ALKBH4, BABAM2, TACC1, TBX3, PSMD8

Column: 41598_2022_12610_MOESM2_ESM.xlsx-Supplementary_Table_S9-Unnamed_769
Caption: of patients in the BKT cohort are shown in Table 1 and Supplementary Table **S1**  Supplementary Tables
Genes (5): ADAM17, LMNA, HAUS6, PSMD9, KIF20B

Column: 41598_2022_12610_MOESM2_ESM.xlsx-Supplementary_Table_S9-Unnamed_770
Caption: of patients in the BKT cohort are shown in Table 1 and Supplementary Table **S1**  Supplementary Tables
Genes (5): TAF2, MAD2L1BP, PSMD10, TEX19, NDE1

Column: 41598_2022_12610_MOESM2_ESM.xlsx-Supplementary_Table_S9-Unnamed_771
Caption: of patients in the BKT cohort are shown in Table 1 and Supplementary Table **S1**  Supplementary Tables
Genes (6): TAF10, CEP135, ARL2, FBXL12, TCF7L2, GJC2

Column: 41598_2022_12610_MOESM2_ESM.xlsx-Supplementary_Table_S9-Unnamed_772
Caption: of patients in the BKT cohort are shown in Table 1 and Supplementary Table **S1**  Supplementary Tables
Genes (6): PSMD11, CNTLN, ESPL1, TAL1, ARL3, CRIPTO

Column: 41598_2022_12610_MOESM2_ESM.xlsx-Supplementary_Table_S9-Unnamed_773
Caption: of patients in the BKT cohort are shown in Table 1 and Supplementary Table **S1**  Supplementary Tables
Genes (6): TEK, PSMD12, TBCD, NSUN2, LRP6, CEP57

Column: 41598_2022_12610_MOESM2_ESM.xlsx-Supplementary_Table_S9-Unnamed_774
Caption: of patients in the BKT cohort are shown in Table 1 and Supplementary Table **S1**  Supplementary Tables
Genes (6): PSMD13, TERT, RAB11FIP3, TBCE, TTC19, LRP5

Column: 41598_2022_12610_MOESM2_ESM.xlsx-Supplementary_Table_S9-Unnamed_775
Caption: of patients in the BKT cohort are shown in Table 1 and Supplementary Table **S1**  Supplementary Tables
Genes (5): PSME1, TFAP2B, BMAL1, KNTC1, SPDL1

Column: 41598_2022_12610_MOESM2_ESM.xlsx-Supplementary_Table_S9-Unnamed_777
Caption: of patients in the BKT cohort are shown in Table 1 and Supplementary Table **S1**  Supplementary Tables
Genes (5): TGFA, BTG1, HAUS4, DLGAP5, PTCH1

Column: 41598_2022_12610_MOESM2_ESM.xlsx-Supplementary_Table_S9-Unnamed_778
Caption: of patients in the BKT cohort are shown in Table 1 and Supplementary Table **S1**  Supplementary Tables
Genes (5): TGFB1, BUB1, PPM1A, PTEN, CKAP5

Column: 41598_2022_12610_MOESM2_ESM.xlsx-Supplementary_Table_S9-Unnamed_779
Caption: of patients in the BKT cohort are shown in Table 1 and Supplementary Table **S1**  Supplementary Tables
Genes (5): AICDA, DYNLT3, PPM1G, SFI1, TGFB2

Column: 41598_2022_12610_MOESM2_ESM.xlsx-Supplementary_Table_S9-Unnamed_781
Caption: of patients in the BKT cohort are shown in Table 1 and Supplementary Table **S1**  Supplementary Tables
Genes (5): CDK1, PINX1, TGFBR1, PTGS2, BUB1B

Column: 41598_2022_12610_MOESM2_ESM.xlsx-Supplementary_Table_S9-Unnamed_787
Caption: of patients in the BKT cohort are shown in Table 1 and Supplementary Table **S1**  Supplementary Tables
Genes (5): KIF14, ZWILCH, TGFB1, TSPO, BIRC6

Column: 41598_2022_12610_MOESM2_ESM.xlsx-Supplementary_Table_S9-Unnamed_789
Caption: of patients in the BKT cohort are shown in Table 1 and Supplementary Table **S1**  Supplementary Tables
Genes (5): CDC25B, TACSTD2, THPO, TNF, CEP192

Column: 41598_2022_12610_MOESM2_ESM.xlsx-Supplementary_Table_S9-Unnamed_791
Caption: of patients in the BKT cohort are shown in Table 1 and Supplementary Table **S1**  Supplementary Tables
Genes (5): TIAM1, CDC27, HAUS2, CNOT6, TOP2B

Column: 41598_2022_12610_MOESM2_ESM.xlsx-Supplementary_Table_S9-Unnamed_792
Caption: of patients in the BKT cohort are shown in Table 1 and Supplementary Table **S1**  Supplementary Tables
Genes (5): RBX1, CDCA8, TP53, MTA3, TIMP1

Column: 41598_2022_12610_MOESM2_ESM.xlsx-Supplementary_Table_S9-Unnamed_793
Caption: of patients in the BKT cohort are shown in Table 1 and Supplementary Table **S1**  Supplementary Tables
Genes (5): CDC42, TLR4, TP73, PPP2CA, HECW2

Column: 41598_2022_12610_MOESM2_ESM.xlsx-Supplementary_Table_S9-Unnamed_812
Caption: of patients in the BKT cohort are shown in Table 1 and Supplementary Table **S1**  Supplementary Tables
Genes (5): MAD2L1, HAUS7, XPC, VIP, BBS4

Column: 41598_2022_12610_MOESM2_ESM.xlsx-Supplementary_Table_S9-Unnamed_813
Caption: of patients in the BKT cohort are shown in Table 1 and Supplementary Table **S1**  Supplementary Tables
Genes (5): VIPR1, XRCC2, WIZ, SMAD3, PRIM1

Column: 41598_2022_12610_MOESM2_ESM.xlsx-Supplementary_Table_S9-Unnamed_814
Caption: of patients in the BKT cohort are shown in Table 1 and Supplementary Table **S1**  Supplementary Tables
Genes (5): XRCC3, WNT1, RRAGD, CNOT11, MAP4

Column: 41598_2022_12610_MOESM2_ESM.xlsx-Supplementary_Table_S9-Unnamed_816
Caption: of patients in the BKT cohort are shown in Table 1 and Supplementary Table **S1**  Supplementary Tables
Genes (5): PRKAA1, WNT5A, MAX, RAD17, YWHAG

Column: 41598_2022_12610_MOESM2_ESM.xlsx-Supplementary_Table_S9-Unnamed_817
Caption: of patients in the BKT cohort are shown in Table 1 and Supplementary Table **S1**  Supplementary Tables
Genes (6): EPCAM, PRKAA2, RAD21, PIM3, WNT7A, ZNF207

Column: 41598_2022_12610_MOESM2_ESM.xlsx-Supplementary_Table_S9-Unnamed_818
Caption: of patients in the BKT cohort are shown in Table 1 and Supplementary Table **S1**  Supplementary Tables
Genes (6): RAD23A, MCM2, PRKAB1, WNT10B, TAFA1, BTG2

Column: 41598_2022_12610_MOESM2_ESM.xlsx-Supplementary_Table_S9-Unnamed_819
Caption: of patients in the BKT cohort are shown in Table 1 and Supplementary Table **S1**  Supplementary Tables
Genes (5): XBP1, MCM3, PRKAB2, RAD51, ALMS1

Column: 41598_2022_12610_MOESM2_ESM.xlsx-Supplementary_Table_S9-Unnamed_820
Caption: of patients in the BKT cohort are shown in Table 1 and Supplementary Table **S1**  Supplementary Tables
Genes (6): TUBA1A, MCM4, ZAP70, ARRB1, RAD51C, PRKACA

Column: 41598_2022_12610_MOESM2_ESM.xlsx-Supplementary_Table_S9-Unnamed_821
Caption: of patients in the BKT cohort are shown in Table 1 and Supplementary Table **S1**  Supplementary Tables
Genes (6): MCM5, MIS12, MAB21L1, CNBP, RAD51B, PRPF40A

Column: 41598_2022_12610_MOESM2_ESM.xlsx-Supplementary_Table_S9-Unnamed_822
Caption: of patients in the BKT cohort are shown in Table 1 and Supplementary Table **S1**  Supplementary Tables
Genes (6): SMAD2, MCM6, ZNF655, MOK, PKIA, ZNF16

Column: 41598_2022_12610_MOESM2_ESM.xlsx-Supplementary_Table_S9-Unnamed_823
Caption: of patients in the BKT cohort are shown in Table 1 and Supplementary Table **S1**  Supplementary Tables
Genes (6): MCM7, NABP2, SMAD3, RAD51D, ZP3, NDC1

Column: 41598_2022_12610_MOESM2_ESM.xlsx-Supplementary_Table_S9-Unnamed_824
Caption: of patients in the BKT cohort are shown in Table 1 and Supplementary Table **S1**  Supplementary Tables
Genes (6): MDM2, DSCC1, SCG2, RANBP1, SMAD4, PRKAG1

Column: 41598_2022_12610_MOESM2_ESM.xlsx-Supplementary_Table_S9-Unnamed_825
Caption: of patients in the BKT cohort are shown in Table 1 and Supplementary Table **S1**  Supplementary Tables
Genes (6): SMAD6, RARA, PHF23, PDCL3, MDM4, SLF2

Column: 41598_2022_12610_MOESM2_ESM.xlsx-Supplementary_Table_S9-Unnamed_826
Caption: of patients in the BKT cohort are shown in Table 1 and Supplementary Table **S1**  Supplementary Tables
Genes (6): FBXL15, MECP2, MAFG, RB1, WDR77, CEP72

Column: 41598_2022_12610_MOESM2_ESM.xlsx-Supplementary_Table_S9-Unnamed_827
Caption: of patients in the BKT cohort are shown in Table 1 and Supplementary Table **S1**  Supplementary Tables
Genes (6): FSD1, INTS13, DDX39B, RBBP4, MEIS2, CCL3L3

Column: 41598_2022_12610_MOESM2_ESM.xlsx-Supplementary_Table_S9-Unnamed_828
Caption: of patients in the BKT cohort are shown in Table 1 and Supplementary Table **S1**  Supplementary Tables
Genes (6): HAUS3, HMGN5, PRKAR1A, MEN1, MAS1, RBBP7

Column: 41598_2022_12610_MOESM2_ESM.xlsx-Supplementary_Table_S9-Unnamed_829
Caption: of patients in the BKT cohort are shown in Table 1 and Supplementary Table **S1**  Supplementary Tables
Genes (6): RBBP8, MIF, MATK, CDC73, CHFR, RNASEH2B

Column: 41598_2022_12610_MOESM2_ESM.xlsx-Supplementary_Table_S9-Unnamed_830
Caption: of patients in the BKT cohort are shown in Table 1 and Supplementary Table **S1**  Supplementary Tables
Genes (6): RBL1, SEPTIN11, MKI67, MAZ, ROGDI, CEP97
